Gene lists read by software from the paper's tables and supplementary files (Rummagene). Names were converted to human gene symbols, whatever the organism studied; row order is not kept.

Genes (1832): BMP4 RPL22 ZNF419 VAT1L RPL26 TMEM126A GNG4 LPCAT2 ZFX ZSCAN20 TFRC KRTAP19-5 RTP1 BTN3A3 CAPRIN1 PLAAT4 TEX101 ZMAT1 UPK1A SULT1B1 CAPZA1 SLC25A43 DHH SIRPG TCEAL8 AKR1C2 USP29 FDPS SLC34A1 KIAA1549L IFNL1 PRAMEF12 CYP2A13 MLPH P3H3 SYTL4 MAPK8IP1 TMSB15A KAZALD1 CNIH3 RTL3 OR2AJ1 ABCB4 ARMCX3 SLC5A6 ZNF324 ATP13A4 MSL3 MTMR11 TAOK3 TCEAL3 RETN ZNF454 SLC10A2 SERPINB3 SST VHL PYHIN1 ATP9A EIF2S3 RABGAP1L PRB2 ENTPD1 ATP2B1 ZNF230 COX7B FCRL2 MTCH2 MS4A14 CTNNA2 GDPD2 TMEM132B AP1S1 ACTR1A TSPAN1 GLYATL1 WASF3 SSX7 CD1D CRTC3 SSTR5 DEFB127 LDHAL6A MAP1LC3B DBN1 ARIH1 CRP USP9Y MXD1 MYADM TFF3 SNAP23 RNASE2 OR4S2 VCX3A SLC41A3 LILRA1 SNRPB CCT5 TNFRSF10B CES5A EEF1D PITHD1 USP6 HS3ST3B1 ARF3 SLC24A2 CA7 PADI2 MS4A1 TRIM50 NDST4 VPS37B ZNF85 ZNF552 LCE3D HUS1 LIPH PAGE1 IGHMBP2 OR51L1 VGLL1 ABHD17A PDE8A DNAJB5 SLC4A1 UNC5D MYH7 GPAT3 OR2AP1 RCBTB1 LCE2B TKTL1 PLPP1 VEGFC APOBEC3F HNRNPM CD200R1 DMRTA2 NHERF4 ZNF75A HAVCR1 PROKR2 OR5H2 OR2G6 OR14A16 PRSS3 OR5B12 PPM1F KRT76 RAP2A TUBG2 OR4K14 NMUR2 TCTN3 ACP1 ACAA1 CCNI SPPL2A HIGD1A IFNK SLC25A5 EID2 SDR42E1 SCGB1D2 GDE1 RNASE11 CABP5 UBB CCRL2 TBX3 ZNF208 FUT5 FOXP1 RPL10L KRTAP5-3 ANKRD44 ATP5F1B BRS3 ZCCHC14 MICB ITGA10 CNNM1 OR10G7 OR2C3 KBTBD7 ZNF439 MCTS2 AGAP1 CAB39L SLC5A7 CXCL9 CNTN3 CSTF2 LDHA DHRS4 LIPM SPDYE17 LPP PCDHB8 SSX3 SLC30A4 GOLT1B ARSB CTRB1 MPP4 SLC35B3 OR4X2 ZCCHC18 SLC47A1 CD6 METTL22 VCY1B RP9 OR5M9 BTF3 NME1-NME2 F11R PPIA CYP2B6 ELOVL1 ABHD12 NACA DNAH9 ZNF33A MAPRE3 KRT16 PRODH OR5B2 RHOU MYL6 SLC22A10 GSR FSTL4 HNRNPH2 ENTREP2 MAGEA9 FERMT2 ADGRE5 SPRR3 COL9A2 HES2 AQP9 DDI1 EPPIN SLC25A14 FCGR2A ZNG1A ZNF385A DPH3 RHBG ATP7B TRPV5 SLC2A3 RTP4 FGF13 CTSS LPAR6 SMAP2 VDAC2 KLK3 GABPA B4GALT2 ITIH6 SLC22A8 PSMA5 SLC22A23 CCL8 SEPTIN3 ALDH1A2 SLC10A1 GLRA1 GNG3 EIF4A2 SERPINB1 OAZ1 PSME3 FGF7 GJA9 OR4K1 NANOS3 FBXL20 PLEKHA8 RAET1L TM4SF19 DDX19B BMP8B DCP1B PRTFDC1 CXCL2 LPAR2 HPGDS YBX3 ZNF221 ZNF256 SSU72 SPATA31E1 CREB1 SPAG1 GIMAP2 SMYD2 GOLGA7 OR4K2 DYNLT1 KIAA1328 DUOX1 BMP2K RNF128 C10orf88 ACSM6 PYCR2 AQP3 MT1G ZNF354A SLC18A1 REG3G SLC17A5 NSUN5 MCUB HKDC1 ADH6 ADH1A HSD17B13 KIF4A GALR3 OR2H2 H2AC13 CDK11A RGL4 CLVS2 ERAP1 SMPDL3B APBB3 ATP6V1C2 MPP1 TRIP6 PKD1L1 AKR1A1 CYB5R3 MALL SUB1 MID2 ANP32D OR5D18 TSPYL6 SMIM10L2A LGR6 OR4N5 FGF1 TSPAN31 SCGB3A1 RND3 SGCD NLRP2 ELMO2 EBPL ITLN2 OR9Q1 AOC3 TGM5 PCBP1 CBLN4 ELK3 OR52K2 FOLR3 GIMAP6 ZNF780B FKBP9 SPEM1 FAM131B CLRN1 ELOA OR4K15 FOXD4L1 CTAG2 LHFPL1 OR52E2 ZNF681 OR52N2 C2CD4A ATP2B4 SEC22C RPLP1 ABCA8 B2M EME1 DMRT2 CRYGC DYNC1LI2 RPS15A PAGE4 OR13C4 PRAMEF20 SPRR1B CHST5 CREG1 CYSLTR2 KHDRBS1 GLTP S100B OCSTAMP H2AC21 TM4SF18 PLAC8 COCH ZMYM4 PMS2 EHHADH SPINK4 CYP2C9 SLC9A7 HNRNPA1 HTR4 GOT1 UCP3 CD9 AQP7 EIF4E2 SLCO4C1 TPD52 MYH8 PGM1 SLC1A1 CHURC1-FNTB ZNF507 OTULINL PRDX1 FAM91A1 TREM1 ELOVL6 CD58 SLC9A2 MAFG PRAMEF9 NIPA2 FAU PIEZO1 ANXA1 STX7 GH2 LILRB2 SUDS3 G6PC1 MLH1 FBL PRAMEF8 FAP HMGB4 TMEM45A NUDT4 RBMY1F PRAMEF15 TRIM6 FLG2 SPHK2 OR1L8 KRTAP21-1 GJA10 FCN1 SOWAHB GLRA2 MYL12B TRIM69 GABRA6 HSP90AA1 GPRASP2 CD5L CD209 OR14K1 TRAPPC2L CDH18 MAOB LCE2A MCUR1 KRTAP10-8 PADI3 KRT6C MAL2 SFXN5 SPIN4 GGTLC2 XKR8 OR56A1 GCOM1 FAM9B CERS5 USP32 TAS2R60 WFDC11 IL26 PDE3B SLC2A9 POTEE ZDHHC9 LAPTM4A H4C11 GMEB2 CBX1 CBLN3 RXFP4 KCNJ15 RASGRF2 GGA2 SEMA4G RPL19 POLR2J TSPAN6 TMEM106C HSPA8 LY9 WDR82 CCNB1 MAGED4 CRYGD GCSH SPATA31D3 MTMR2 KIAA0825 ZP4 ACTB GPD1L SLC39A7 PDE6H AK3 MPHOSPH8 CDKN2D PJA1 PSMB5 RAC2 USP46 IFIT1 PRPH2 UBE2D4 RAB5C PLSCR2 NAT2 DCAF12L2 FOXL1 PIWIL1 MRFAP1L1 MYCL GABARAPL1 PLS3 ARHGAP40 CASP1 TMEM86A IFI27L2 CBLL1 OR7G1 APOBEC3A OR8J3 GLIPR1L1 KCNA5 ALMS1 OR5J2 RPL18A MNDA GBP5 GXYLT1 PCDHB12 ZFP30 CYP4F22 PRPS1 HNRNPC SLFN5 OR6C76 PON1 OR1L3 EDDM3B MBD3L1 DENND5B TCEAL4 MT2A SLC16A10 STARD5 RBMX PRAMEF10 MAGEB2 CDC42 ATP6V1G1 HSD3B1 MC4R ZNF14 SLC22A16 KLHL20 DDX43 FKBP6 TSPAN2 KRTAP4-6 KLHL12 GKN1 OR2M5 FCGR3B OR8H3 IGF2BP2 GSTA3 TUBA1A PGLYRP3 POTED RIPPLY1 PEDS1-UBE2V1 DENND2D TTF1 DDX25 DTNBP1 DEFA4 TNRC6A SLC16A8 ECEL1 ACTG1 SEMG2 CHAC1 MTHFD1L INTS4 SERPINB8 OR2B11 KRT33A HDAC7 OR2V2 SLC22A14 PLAGL1 NLRP12 SCN2A VCF1 CCDC71 LAMP2 CD1A GAGE2A FREM2 IL19 EIF1AX NIPSNAP3A ZNF836 CYB561D2 KRTAP4-4 PCDHB4 C10orf95 KCNJ13 HEBP1 MSTO1 TAS2R7 CFHR2 KRT71 PDE8B SLC28A2 ADGRF1 RAB8B CCL17 ID3 TAP1 LCE5A SH2D1A GLRX2 FMO3 SIRT5 AAK1 CLEC10A GABRB3 OR51V1 TBL1Y PKD2L2 MS4A6A KRTAP10-6 GABRR2 MON1B STAT5A CLCA1 RPRD1B SLC1A3 HARS2 CRYBB3 MOGAT2 NLRP1 HFE LGALS13 FPR2 TMC2 OR51B5 FGF12 CD244 DEF8 S100A12 KCNK17 ZC3H8 CA2 F2RL2 TFDP3 OR7D4 ERF CCDC28B ALPP REEP5 SLC8A3 CORO1C MT3 KCTD9 NLGN4X SLFN13 AFM CAPN9 ARL2BP GPR55 SLC26A3 OR5T3 LYPLA2 DEFB118 WNT11 CHRFAM7A RGS8 HLA-DRB1 ZNF160 PCDHA8 POLR2K RBP2 OR7A10 SMCO4 OR1L4 AQP6 OR14C36 MAGEB18 ARTN SERTAD3 GSTT2 BLNK TAS2R1 C5 MATR3 OR2C1 PMP2 MAGEA2B RPL21 CYP3A43 SPDYE16 RALA ARR3 TXNL1 FKBP4 PRR23B ID2 CMKLR2 PLPPR5 NPSR1 THAP3 CES2 OR7A17 NDUFAF6 H3C14 SPDYE1 LCE1D OR6K6 NMNAT3 OR5D3 ACOT1 OBP2A NPW CHRND KCNJ8 SAA2 MAGEB6 ATP5MC3 RPS9 KRTAP6-1 KIAA0319 H1-1 KRT86 BAG3 FRG1 TAS2R3 SIGLEC6 NUTM1 SLC17A6 IL1R2 FLVCR2 HMGN4 PPP2R2B FASTKD2 CELF2 ZNF730 CDYL SET ABCA6 KRT15 FCGR1A APOL5 PIN1 OR4C5 CSPG4 A2ML1 FOXD4 NEDD8 SLA2 OR4D1 ZFP69B ZKSCAN4 OR3A3 HTR1E MTHFD2 GPR85 SIGLEC9 BTN2A1 NLRP14 PRKACA OR4L1 BIRC3 OR13F1 OR6C2 OAS3 RNF17 GCSAML APLP2 ARHGAP10 ORC1 TUBA3E GOLGA8G CSNK1A1 RAB6A IFNAR2 SLC16A11 NAALAD2 OXA1L COL8A1 SPANXD SAMD9L CPA1 TMC5 GABRA3 FOLR1 ETV2 ANKRD7 MAGEC2 GGT1 ACTC1 GRAP2 GUCA1A HTN1 TLR1 RBMS3 SERPINA12 TRAM1 GRAP IFNW1 TXN OR2L5 OR4C11 NKAP ARMC10 H2BW2 CD300LF TMEM88 SLC5A9 HIP1 TRIM48 CLEC2D SEMA6A RFPL1 SLC25A35 SLC20A1 TAF4 GLYATL2 HIGD2A PCDHA9 EEF2KMT SLC2A1 IFI6 AADACL3 BTN2A2 ZNF729 SLCO5A1 AGO3 SAR1A SLC16A6 CRYBG3 OGDH UGT2B28 NAP1L3 DEFA5 PLA2G4C CD300LG GRIA4 OR2B6 COL23A1 MAGEA10 S100G ACTRT1 GZMH OR2A4 RBP5 DDX17 SLC5A1 FLYWCH1 KLHL13 ALG2 ATF2 CGB2 TSPO STAT3 RPS6 CPB2 ATL2 DUSP18 QKI HLA-DQB1 OR5M8 KLRC2 FZD7 DFFA DPY19L1 TCEAL1 OR4C3 CIB4 MAGEA8 SEC14L3 SUMF2 GTSE1 RPL11 FABP2 SCN1A PDHA1 MPO FGF6 OR2T10 RAB32 LILRB1 OR8D4 FMNL3 IFI44L ALOX12 APH1A PAX4 CYP2S1 CHCHD2 TAF1L ITGAX OR52N5 ITIH2 MORN1 MMP25 H1-8 RAD51 FXYD3 LRRC37A3 MRO MMP3 P2RY10 TSPYL2 ENO1 LRIT1 OOSP2 SOD1 TNNC1 PNLIP SLC35F2 ENO3 MTMR1 MOAP1 SIGLEC10 NPHS2 CD36 CKS1B TMOD2 DEFB103B TUBA1B MS4A2 CXCR1 H3-3B PPM1G RBMX2 HINT1 RNF14 KRT37 NBPF3 ARFGAP1 SERPINA7 SERPINB7 SLC2A12 ARL3 MARCO GSTM1 KRT6B GCNT2 RBP1 DMRTC2 PSMB6 MEMO1 CYP2C18 OR2T12 MRGPRX1 CLIC4 ZNF680 RNF150 MOV10L1 FAM120A PCDHB15 BEX4 GPRC5A KCNK2 SLC38A1 NUDT7 MT1X HIGD1B GPC3 SULT1A1 GALNT15 SSX1 FAM111A PTGER2 TFAP2D SUMO4 CST4 UGT2B4 IL5RA MBD2 RAPGEF4 TUBB1 DUSP16 POTEG OR9G4 DDX60 TGIF2LX ASB9 BTNL8 TMEM14C SLC6A13 OR5AK2 MROH1 TMEM236 SLC19A2 MT4 AMIGO2 SAG ALG1 MRGPRX4 FAM47A RAP1A SLC52A1 H1-3 ZNF44 SMG1 KPNA3 IFNGR1 RPL29 PLIN3 TAFA4 CLEC4C SHROOM3 NKG7 GSTO2 INTS6L GABRA1 POTEC RBAK PAK3 LGALS14 IGFBPL1 GRID2 OR2G3 TNFSF15 OXGR1 GPATCH11 SMR3A RSL24D1 LUM DGCR6L KRTAP24-1 FBXO6 KRTAP13-4 GMCL1 OR11H4 ARL8B AKIRIN2 POR ATXN3 NTM FMO4 AP3M2 KRT8 OR9K2 TAAR6 DCAF8 GJB7 CD274 PCYT1B SH3BGRL SLC16A1 SLC7A5 TRHDE SDC4 NXF3 SEPTIN11 KRT18 PRAMEF17 TRIM43B ACER3 SPRR2G MS4A4A FUNDC2 SLC30A1 CYCS TPMT MMP24 TIGD2 VAMP3 SERPINC1 ZNRF2 SLC2A8 CA12 SLC6A15 PRH2 SIGLEC8 SLC35G1 CST5 IL1RAPL1 YPEL5 ARSF ZSCAN5A ATP1B2 TIMCC VARS2 CAPN1 UGT3A1 OR2M4 KIR2DL1 OR4D5 HEY1 CMTM1 RNF121 RNF38 VCY SLC39A4 PPP1R2C POU2F2 FAM156B KDM5D OR6C75 ITCH LHCGR IFT70B TTC9 SEC11A TRIM64B ZC3H12B IGFL3 SLC26A4 RASSF6 ALOXE3 ART1 LYG1 COL5A3 NDRG3 ALDH3B1 ARRDC2 IFNA8 IRS4 NR4A3 PLPP7 CETN3 AKR7A2 SUMO1 PABPC1 NUTM2G AP1S3 ELAVL2 PLAAT2 SLC24A1 PABIR3 GBP2 GNG11 VNN1 MESP1 ELF4 CALHM5 AMELY IFITM3 PCDHB5 ST3GAL6 OR5A2 TMEM54 ABCC11 TNFRSF10A DNAJB6 TAS2R19 RORA OR6B3 REXO1 P2RY6 HDGF ZNF714 KRT28 NOS2 GOLGA8F GLT6D1 NOX3 GPR42 PCDHA5 APOL1 GPR137B UGT2B10 SLC15A3 INSL6 DACH2 NIBAN1 COL4A1 OR7C2 ENPEP EOMES SLC7A8 FAM81B SLC7A6 GPR3 RPS12 TUBB4A KRT17 FTHL17 ARID3A SLC22A4 RDH5 OR5K4 ANXA13 UXS1 VAMP1 FMO1 H2BC5 H3C13 IL36G NLRC4 OR13D1 DDX11 PRELID3B KRTAP5-6 EVX1 CHST9 SSBP2 TUBA3D S100A8 SLC5A2 MAT2A CUL7 CYP1A1 MRTFB SLC35G2 ARHGAP27 FKBP1B ACSM2B AGXT2 RAB40AL SORCS1 DAZL CLDN2 IFIT3 PPP1R2 CCR2 UGT1A6 ACOT7 NXF1 KRT31 PPM1J AMZ2 SPDYE18 CDH20 APOL4 MMP8 KRT27 ENTPD5 HNRNPA1L2 SLC22A9 CA3 SRSF6 DUSP9 CNGA3 ADH5 DRAM1 PDPK1 GNAI3 BHLHE41 B4GALT6 OCRL TRIM51 ZNF17 NUBP1 MTHFD1 ADISSP ODF2L MKRN1 MT1B MS4A12 IFNA6 ZNF141 CLCN3 SLC27A6 MPZL2 OR6C70 ABCC9 NR2E1 SLFN12 ST8SIA1 RPS2 TAS2R10 OR4D11 PF4V1 TCP11 UNC45A TTC1 CFHR3 FOXE1 SIRPD CLTCL1 E2F3 OR51I1 SLC2A4RG MFSD2A KLHL2 H4C8 SPINK7 CD300LB GOLGA6A NMU TAAR2 FOXL2 YY1 OR51A7 HLA-G WBP2 TXLNG SCGB1A1 DYNLRB1 TSPYL5 GNGT1 GOLGA6D NMT1 ADAT1 PDK3 TSPAN15 HERC6 RPL39L OR8K1 CHRNA1 FXYD6 LGALS8 GOLGA6L2 ACSM3 IQCF1 SEMA4F OR13J1 OR2T27 ICAM3 PAQR6 ATP5MK PKD1 TAAR5 SLC15A1 REG1A SLC7A2 RWDD2A TRAPPC3 TBX22 TNFAIP8 SLC25A13 PCDHB10 PZP RSPH1 OR10A5 CSH1 ULBP1 OR1A1 CETN2 ZFAND6 GSDME THAP5 CALM3 LXN UGT2B15 TMEM170A OPN1LW AGAP2 CTNNA1 OR2T1 SLX1A NXPE1 LYZ SULT2A1 PGK1 OR2T29 P2RY14 SPACA3 SLAMF7 KRT1 KRTAP19-6 MTARC2 MYH1 SAFB2 FCRL3 TUBA4A CST9L SLCO1B3 RPS16 IL1RN DUSP22 SLC22A15 WFDC10A GARIN4 CRMP1 LHPP ETV3 FAM25A SOX21 AHCYL2 KCTD1 MAPRE1 ARL8A RPL36 VCPKMT AADAC ZNF24 SEPTIN7 CBR1 OR10K1 CCL21 CD300C SLC25A52 PLA2G5 CCR1 PPBP RFPL2 CEACAM6 BPI SLC22A3 NPIPB12 SPRR2B UBA1 HBA2 F11 CNBP RAP2C TOX4 KRTAP13-2 OR2T33 H2AZ2 LCE1E ZDHHC15 OR4P4 TSPAN9 AKR1B1 CHRNA4 SLC12A1 NKAIN1 CDH10 PRKAR2B ZBTB4 UGT2A3 DEFB123 FBXO25 GSTM3 CCL22 PSG6 CIBAR1 OR9I1 KRTAP1-1 CASP5 IDO1 PABPC4 SH3GL3 ADAM20 TLE4 CLPS CLDN17 SLC17A2 OR1F1 HOXA13 ATP6V0A1 GABRP IL1R1 CYP4Z1 TRPC5 SEMA3F SEPTIN14 TRIM60 IFITM1 NAA10 NAP1L2 COL11A1 SLC39A1 PYY C8B DDX6 TAS2R8 SLC17A1 MAGEF1 OR5AR1 ZNF426 SLC16A7 HMGB3 SERINC1 NMNAT2 PCDHB7 RGS1 FAM90A1 RNASE7 S100A4 TNFRSF19 UBQLN1 BCL2L1 CEACAM4 FRAT1 CYP2D6 SLC9A5 DGAT2 AGBL3 CD69 CBFA2T2 SERPING1 STAG3 CST8 COL18A1 OR10A4 KRTAP9-8 CHRNB3 OR4N2 BEST2 KRTAP20-2 PMP22 ACTR3C RAB39B ABCG5 GJB5 DAZ1 RTN4 CHM HLA-E CLDN10 UBE2D3 OR2D2 RSPRY1 SULT1C3 SERTAD4 PNMA3 IPO5 TRMT112 STEEP1 GNB1L REEP2 CDH19 CYBRD1 CBLIF CCT6B AWAT2 RPL36AL CYP3A4 RHEB OR11H6 CISH SH3RF1 VAX2 ZNF268 HTR3E RNF215 S100A7 XAGE2 ATP1A3 HADHA DDC RPL12 PRAMEF1 CCR8 CSNK2A2 WDR5 CRISP3 SLC13A5 SCN5A SKP1 MEST ZNF222 TMSB4Y OR13C9 CCL24 PLSCR4 RPL27 KDELR3 EXTL3 EIF1B MGAT4A OR1J1 OR8B12 THSD7A CMTM8 ATP8B2 SHISA5 CYP2E1 LANCL1 FAM168A DPEP3 CYP4F11 RPL34 CHI3L2 RPL31 RPS3A CBX3 CASP8 TRIM49B ATP1A2 TPT1 POMZP3 PCED1A TPSD1 LTF ACBD5 FGF9 CD163 GRPEL1 LAIR1 MKS1 ATAD3B EYA1 SNCA CSF3R HLA-DQA1 SLC35D1 RPS4Y1 ZNF346 NCAM1 TPD52L2 LILRB5 ACTA2 RNF113A OR6C74 OR2J2 PVR NUDT16 TMC7 CAPN12 GBP3 KRTAP19-1 DSC2 CLCA2 LGALS9 SPDYE4 H2BC21 AMY1C EHF DIS3 CD44 VAMP7 H3-4 H4C3 CXCL6 BAX VPS37A SPANXN3 HSD17B6 GDAP1 MEIS3 SNTG1 SLC71A2 ATP6V1E1 WIPF1 ESYT2 ECT2L OR6A2 SPIN1 SHLD2 MAGOHB TNFSF11 CD3G CEP295 LIMS1 CLK2 PWWP3B GPR32 SCGB2A2 ZNF562 GPR87 DHFR2 AVP KLF16 PANK3 MAGEB17 IL20RA RAB9B XKR3 OR52E8 CD1C PSG8 CHRAC1 CES3 MTFR1 AKR1C1 OR1E2 UBE2C WNT2B KCNH2 C6orf52 OR52A5 OR7G3 NFKB2 MAGEA4 COMMD5 AVPR2 LIPF TIMM17B DCAF4L2 SERPINA4 LEFTY2 ZNF443 CYP11B1 SERPINA10 PRXL2A MND1 NFKB1 GSPT1 SLC44A1 H2BC11 RHD ZNF92 ZNF57 ALDOB OR2T35 DEFB4A CLCNKB ZSWIM6 SNX1 OR10A3 SLC38A2 ZNF585A BPIFB6 DEFA6 DPPA4 TAF7L NAPSA AGTR1 ZNF430 DHODH TRIM21 RGS2 VSIG2 OR10H5 CCL7 SLC22A2 MT1H SEC61A1 RAB41 TGFA IFNA21 H2BC13 GSDMD KLC4 SLC9B1 PANX1 PPP1R1A HSP90B1 GLCCI1 KRTAP4-3 ZPBP OR10J1 NUTM2F MGAT4C CTSL OR4B1 NME6 ULBP3 RBFOX1 SLC36A1 HLA-DOA BEX2 OR51B6 ETV1 H2BC18 COX6B1 HES1 GLB1L2 USP21 VEGFA CALCA MMP7 FABP3 CXCR4 ZXDC PYCARD AGAP4 TPPP3 TMED10 OR11H1 KRT85 FPR1 CA14 CYP4F2 KDM6A OR4K17 OR4F15 GNPAT RPL23 TMIGD3 OXCT1 NECAP1 FCGR2B ZNF724 CLK1 SLC25A15 STEAP1B UBE2Q2 PRAMEF19 MORF4L2 FAM133A ZNF506 ZNF479 TUBB2A TP53I3 OR10H3 POU2F1 CLDN3 DIP2B RDH11 USH1C RCL1 ALDH5A1 RPA2 ACOT2 NSF BHMT2 FOXR1 HSP90AB1 CXCL11 KHNYN RLN2 ZDHHC5 SLC25A36 RBM4B U2AF1 ZFTRAF1 ANP32B TCF23 TPTE2 HBQ1 CLDN18
Column: gb-2008-9-8-r132-S3.xls-Sheet1-Paralog_A
Caption: listing the predicted human microRNA target genes used in this work. Additional data file **3**  Additional data file 3The independent pairs with Ks values and group information  Click here for file

Genes (1578): POU6F2 UGT2A1 WNT10B NCR1 NPY1R OR13C3 CLK4 CD300LD DPPA5 DCAF4L1 KDM5C ENO2 OR8H2 AGAP6 DPPA3 RGS16 HSPA9 CDC6 KRT33B GOLGA8M CCDC90B GSTO1 KRTAP10-2 SLC25A28 TLR6 NYNRIN KRT26 S100P LAGE3 MTMR4 FSHR PHYKPL CERT1 GPR173 FBXL2 PCDHA7 GKN2 C8A LGALS9B MTCH1 SLC9A6 XKRX LCE1B VGLL3 C2CD4B ZP3 SH2D1B UPK1B MYL4 LCP1 OR1L1 ABCA9 VCX2 ZNF75D SLC30A2 SMIM11 GOLGA6C ABCB1 PF4 RNASE8 CAPN11 ATAD2B ZNF665 MRGPRX2 OXSM ALDH9A1 FOXE3 SERPINA3 SNRPN SERTAD2 OR2AG2 GPR35 LIPN RAB40A CYP3A7 OR2T4 GIMAP4 ELF1 ECHDC2 IL22 ELOVL4 ICAM5 CDKN2B HTN3 ASAH2B MS4A6E TMEM14B SULT1C2 PRDX2 TXN2 PRELID3A OR1A2 P2RY2 MYRIP MROH2B ABCA12 OR1N2 NDST3 OR51A2 DEFB128 ACTRT2 SPANXN5 AGBL2 ALPG FOLH1 SCN3A ITIH3 AQP2 NECTIN2 CFAP44 OR5K3 CYP2A7 SVOPL RBP7 MRTFA ST8SIA6 IL24 ANKRD30BL SLC22A6 KRTAP19-8 SH3KBP1 RHOQ ENTPD6 GPRC5D EIF1 ZKSCAN2 CERS6 IL13RA1 TREML1 PCED1B LPAR4 RAB39A CYP4F3 OR6K3 FGF5 TSPAN16 RNF149 NRTN FCER1A ZNF561 LHFPL6 SERHL2 CRYGA IL36A H2BC4 COX18 CYP4A22 TAOK1 ABCA4 ZNF98 H4C16 ELMO1 KCNJ10 RTL4 ZNF354B TSPAN5 CYP1A2 GJB2 CNTN4 NAP1L1 RARRES1 RBMS1 NME9 HSD17B1 CD177 SERPINB5 CTSV MAGEB5 TRPV6 FOXI2 TPPP2 VAMP4 FOLR2 ACSM2A MTARC1 SLC39A2 PDHA2 MSRB2 AQP4 GOT1L1 AKR7A3 CD1B SPIN2B CLCA4 MT1F RTP3 SSX5 ESYT1 OR51B4 CNNM2 AWAT1 CSRP2 COL5A1 TOMM70 IFI27 NPIPB4 ZNF418 RCSD1 OR6C6 OR5L2 PRKAR2A TRAPPC3L POTEF GLRX COL8A2 ANO3 SUMO2 OR2L2 EPHX2 OR52A1 ARSL FABP5 SLC15A4 DCAF8L2 CLDN7 SLC8A1 OR8K5 CRTAP SLC16A5 OR6C1 RAB38 AMIGO1 KLKB1 PLPP5 DYNLT3 CYP2F1 PTCHD1 GGTA1 OR10A2 PDE6G DHRS4L2 OR51G2 AADACL4 FBXO44 ENC1 CIB1 NDRG1 G6PC2 RGS5 ESPN HSD17B11 RPS17 VCX3B UGT8 CABP1 GABRA2 BEST1 TM4SF4 PAX8 CALCB AADACL2 RIT2 CHRNG SLC6A4 BIRC2 SLC2A4 SERINC3 IFNB1 ART3 SLA PANX3 CSNK2A1 RND1 ENTREP1 PDK1 TSPAN3 EIF2S3B ADH1B BAG4 ID4 TSPO2 MYL3 CLTC ARRDC4 TNRC6B UTP14A SPINK6 OR4A15 ARRB1 OR3A1 FSTL5 GPR174 CMTM7 MBD3L2B NUBPL KCNJ1 LHB AP1S2 SLC2A13 DPY19L2 FKBPL MMGT1 GARIN3 DEFA1 SERPINB4 SLC28A1 HBA1 OR1M1 OR10H4 FREM3 TTC9C DCST2 ASB11 IL36RN BTNL3 RBFOX2 POLE4 RAPGEF5 CENPS SERPINA11 SPPL3 TM4SF1 PAGE5 ABHD12B OR2J1 TBL1X LAIR2 OR2G2 LILRB3 BTC HMGN2 CUL9 SERPINB9 TYW1 TUBB ELOC APBB2 OR10G6 ELK4 OR1L6 GPD1 LGR5 DMTF1 TVP23B SNCG CPA5 RAC1 RTCA ZNF841 MS4A5 OR2T3 OR52E6 DNA2 RHCG MYL1 GALNTL6 TPSB2 SNTG2 ZC3H12C MESP2 OR52L1 AOC2 SIGLEC7 UGT3A2 ACKR4 TBX20 DUSP15 MTM1 IL11RA ZFP82 MAGEA11 ZSCAN5B MTMR8 EPX PAGE3 CST11 SLC7A13 SERPINB2 PRB3 TNFRSF10D TCEAL2 HMGB2 CYP2C19 GGTLC1 RAB6B ATP13A5 IFI44 GAGE1 NLRP7 NF1 PDZK1 RBMXL2 LCE3B CDH6 NPB UCP2 OR11G2 HK2 DEFB121 MT1M ZXDB CHAC2 TREML4 SLCO2A1 SLC52A2 GOLGA6L4 IFNA2 OR56B4 CXCL5 DSC3 FERMT1 PYDC1 ASGR2 CDY2B ZNF257 CTSF SLC25A2 VHLL MARCKSL1 ACAT2 GPC5 RAET1G ANXA3 RFPL3 NPEPPS LPCAT4 HPRT1 LYG2 DPY19L3 CSNK1A1L CD84 OR6B2 SLC26A5 TAS2R13 SCGB1D1 VPS37C OXT CCL11 IFIT2 CLEC6A ZNF708 AHCYL1 PBX2 CYB561A3 DDX55 TF DPYSL2 TMEM86B OR4F6 CD163L1 KRT13 SLC9B2 SLC17A3 ADAM21 KRTAP6-2 DIP2A ATP5MC1 STARD6 H1-5 SH2D6 CCL25 FXYD4 VEGFB HDAC10 SEMA3E OR1S2 PCDHGA1 CCT3 HES4 SLC13A4 BPIFB3 PRAMEF14 HDC TMT1B CCL19 KRT25 NUTM2A ZNF273 HARS1 COL11A2 SPIN3 TADA2B C18orf32 FZD2 CYB5R1 KRT3 CBR3 MMP10 TDRD5 SLC10A4 SLCO6A1 STAT2 OR6P1 SLC18A2 PSRC1 IHH SAGE1 IGFL2 PPARA UGT2B7 NUDT8 LILRB4 MORF4L1 SIRPB1 PKD2 ARSJ CES1 HSD3B2 APOBEC3B OTULIN TSPYL4 MARCHF3 SERPINA1 VN1R1 NIPSNAP3B SLC34A3 RNF24 TRIM49 FAM117A COX7A2 GSTM4 AJUBA ATL3 NLGN4Y EMILIN1 OR2AK2 SCGB2A1 PLSCR1 INHBE FAM111B CNGA2 RASGRP4 TFF1 CXCL8 PPP4R1 CCR5 TUBA1C LVRN PTGR3 NECAP2 KLHL18 KCNK7 PLPP6 CYP11B2 KCNJ16 CD81 FBXW10 DNAJC5G CARD16 DRAM2 G6PC3 A2M CST1 NIBAN3 FBXO32 ZMAT3 RNASE3 CRYGB SFXN1 ACSM1 GABRR1 LCN1 GSTA4 CYP4X1 PRKX OR2W1 OR8D1 GK OR2M2 OR10G3 KLHL3 UBE2V2 PANK2 HTR6 OR6C4 MRFAP1 AIM2 IL1RAP SLAMF6 SEC14L4 DDX53 CHRM2 F2RL1 LDHAL6B CLDN6 MAL FASTKD4 TMEM176B ATP9B SIRT3 CHI3L1 OR2Z1 SLC1A2 H1-4 PRAME OR52E4 OR4F17 IFI16 KRTAP4-5 GSPT2 ZNF805 FPR3 ATP1A1 ANXA9 ZDHHC18 KRTAP26-1 DGAT2L6 EID2B RNF113B SLC2A10 TFAP2C FAM47E SLC19A3 AP3S1 IL36R CELF1 TAF7 ZFY EIF1AY PGK2 PCDHB13 RXFP3 METTL21C KRT73 DAZ4 MAGEB3 TCN1 ZNF570 OPN5 TOX SULT6B1 CHRNA2 MAGEB16 TIMM17A GRIA1 CASK TTC12 SRSF1 SLC15A2 ABCC12 IFNA5 SLC36A2 H2AC7 OR4D9 TCEAL9 LAPTM4B EIF2D SPDYE2 LCE3E RALB MAGEA6 SLC22A25 CYP2U1 ZNF548 MMP14 HLA-DRA OR10R2 OR5B17 NMS DEFB103A SUMF1 NKAPL NLRP3 ARID3C STOML3 ZFP69 ATP2A2 KRT81 ZNF93 DMBT1 OR2Y1 PSG9 GBP6 CCNI2 MGAT4D ITLN1 SLC26A9 OR2D3 SORCS3 MPV17L PLAG1 ZNF396 PLAC8L1 DDX19A ACOT6 TAF4B ZNF555 LGALS3 SERPINB13 SLC1A5 IFNGR2 SLC22A13 CRYBA4 TFDP1 DUOX2 HTR1F CYP4F8 ZP1 RPS4X TXNDC2 GABRB1 LDHC RCBTB2 OR5BS1 SOX3 PTRHD1 GALR2 ADAR TMT1A GPR137C IFI27L1 ARL14 INSL4 ATP6V1A TMSB15B SAA4 FUT3 SLC24A4 KRTCAP3 KDELR2 CX3CR1 USP9X OR4A16 MORN4 SPRR4 OR2B2 SLC9A8 ARHGAP18 OAS2 KRTAP9-3 TMEM170B H2AC20 PCYT1A SLAMF8 ZNF584 RIPPLY2 SF1 ENTPD3 PPP1R1C HEBP2 PDE1A CEACAM3 CYBB ANP32A OR4C15 RPL39 PHLDB3 TAAR1 MBOAT1 SLC5A11 APOL2 HLA-F CASP4 CXCL3 IFIT1B COX7B2 LIPI ATP4A KRCC1 TAS2R4 TENT5D ZSWIM5 MMP1 IFT70A VARS1 RGS20 ZNF626 ZNF773 TKTL2 ACBD7 SAFB TAS2R16 CCR3 ZCCHC13 PGLYRP4 KCNK10 OR2T2 SLC30A10 ADH4 ITGA2 FBLIM1 SSBP3 FAM168B MMP11 KRT2 MGA COL25A1 SEMA4C OR10J5 OR5B21 SLC2A2 CTRB2 CTNNA3 KDM8 TUBG1 ZMYM6 OR7D2 SPANXN1 CAPZA2 LANCL3 ARL11 H2AZ1 POTEI ZNF385C GBA1 PON2 MBOAT2 SLC6A12 SLC41A1 CA9 TEX29 OR8B8 NPM1 ELF2 ALOX15 SH3RF3 GRIK1 SSH2 PNMA5 DNHD1 KRTAP5-2 VAX1 KLRC3 ATP6V0A2 OR52N1 ARIH2 TRIM22 AKIRIN1 LSAMP TAFA2 CXCR2 OR5D14 PAK1 NLRP13 SEPTIN1 SULT1C4 ITGAD CT55 TCP11L1 OR8J1 EML5 CLC PCDHA1 HSD17B7 PLPPR1 ERAP2 ATXN3L MR1 MID1 SLFN12L DPP4 TMC3 ALDH3B2 ULBP2 GLB1L3 OR2B3 TBX19 RPL37A CBLN2 VPS37D MAX EXTL1 DEFB135 C1GALT1C1 BTN3A2 POU5F1 S100A9 BMP8A CD3D LPAR1 FAM220A EME2 FOXD2 TAAR8 TGIF2LY HS3ST3A1 IQCF2 CLPSL1 HNRNPCL1 EDARADD LELP1 RPL13A NIPAL1 GSTA5 ELOA2 DYNLRB2 SMAP1 OR4C46 DPYD TMEM126B FLVCR1 OR5P3 CALHM6 TSSK2 SLC24A5 RDH12 LYVE1 OR9G1 GNAI1 RORB SLC71A1 ZBTB38 DPPA2 KLC2 OR51I2 OR52N4 ATF7 DGCR6 RAB9A GSDMA H3C4 UNC5C ARL17A MPZL3 DENND5A SIGLEC11 STX12 APP SLC16A9 TUBB4B SPRR2E USP19 KRTAP13-1 ILKAP SLC10A3 SIAH1 OR4K13 NUTM2B OGDHL XAGE5 ZNF91 TCTN1 SLC27A2 RDH16 B4GALT5 KRTAP5-5 SPHK1 MPP3 C5AR1 KRT83 FFAR2 VNN2 LALBA SMYD3 HTRA4 PPM1M ST3GAL5 TMSB4X NMNAT1 FABP7 OR2L3 IFNA16 SLC16A13 SLC25A31 ZCCHC2 RTP2 ANKRD34B SLC35D4 PCDHB2 ATP6V1C1 OR2T34 ADH7 GPRASP1 HNRNPH1 CHML NSMCE3 ACSM5 FOXD4L3 GSTM5 MYH2 H1-2 EPB42 CLEC2B SCGB3A2 SLC17A8 TAS2R42 USP18 OR14I1 OR4F5 CLDN1 NBPF6 MYH6 AKR1C4 S100A10 ACOT4 CYSLTR1 ALDH1L2 GOSR2 RWDD2B SEMA4A CYP2C8 ARF1 HRNR MAGEB10 GJB4 EBP SIRPA SYTL5 MON1A RTN3 AMELX C3AR1 ZNF675 PTGDR GMEB1 RPL23A OR6C68 CD300E HIGD2B VCF2 HUS1B CDH12 TMEM278 SDR9C7 GJC3 MAGOH OR9Q2 CRTC2 ITIH5 XAGE3 OBP2B STEAP2 SV2B PSG5 CIDEC P2RY1 TMEM106A AGO4 HERC5 RAET1E DENND2B MC2R SLC12A9 MBD3L3 PDZD11 CLCNKA RBM4 ATF1 E2F4 GBP1 IFNA1 AUH ZNF431 CLCN5 CA5B H3C12 CYP4F12 IFNE SAMD9 PCDHB11 PAQR8 OR1N1 OPHN1 RALGDS SACM1L FGF2 OSTC HEY2 ACBD4 ZNF223 UNC45B COL15A1 PLIN2 ZNF613 PRAMEF2 SLC5A10 DDX60L BEX1 APOL3 GOLGA8A MYEF2 CMTM3 PRPF4 RPA4 PABIR2 AFP KCNIP4 REG3A S100A11 TMEM132D P2RY13 DMRTC1B PIGR OR14L1 TRPC3 TAF9B SCN10A FCN2 LBP DAZ3 PDE3A FMNL1 TAS2R9 PMCH KRTAP21-2 NAGK TAP2 DEFB4B MRGPRX3 TEX13B GRAPL CRABP1 ZNF600 SLC16A2 PRAMEF7 RPS27A TPD52L1 SSC5D EDAR DUSP2 ZNF799 FAM120C PADI1 TOM1L2 HTR3D KIR2DL4 TAS2R50 SLC35F1 ECI2 MIP TRIM73 CBLL2 CEACAM8 NAT1 OR6C65 CCNB2 LCE2D SLC25A30 WDR5B COL9A3 GRB2 PYCR1 ACTR3B MMP27 DNAH14 TMOD3 GNG8 GALM SCGB1D4 KLHL9 ADORA2B KRTAP19-4 TCEAL7 MORN3 BCR OR10K2 STAT5B NPIPB13 MAGEB4 RNF44 EMP1 SLC16A12 RHCE TRAPPC2 SNAP25 FKBP3 GABRG3 IFITM2 IFNLR1 HES6 OR7C1 SMPD1 EVX2 MMP20 LCE1A UTY B4GAT1 ZNF395 VAMP5 FBLL1 LCE4A KBTBD6 MTURN RHOG BCL2L2 PROKR1 IDO2 DYNC1LI1 ZCCHC12 POTEH USP12 RNF133 CPA6 OR2J3 FAM131A ALOX15B GPR21 FMO2 ACTBL2 OR2T5 TSSK1B TUBA8 CLDN20 ZPBP2 KERA LAMP1 ZNF780A RNASE10 SH3BGRL2 ADGRE2 REEP4 ATP6V1G3 BANP OR4K5 KIAA0319L CD300A OR1E1 KIAA1549 PIWIL3 KIR3DL1 RNF175 SERPINA6 ZC3H6 ABCA10 RAB5B SLC2A14 SCARB2 KLK2 CCL13 GPR171 SLC39A13 INPP5J NMT2 NLRP4 MT1E ACER2 ZNF66 FABP9 RHEBL1 CST2 MCU EDDM3A NXPE2 AVPR1B SEPTIN10 DPYSL3 ZNF100 HAVCR2 SLFN11 CXCL1 GNG2 ZNF43 ZKSCAN3 KRT34 SLC7A3 CHRNA7 OR52D1 FOXR2 CHRNA5 SLC44A5 FLYWCH2 KPNA7 PNLIPRP1 ELOVL2 GABRA5 UBA7 UBE2N DDX21 OR5B3 FMO5 TXNRD1 ZNF12 DNAJB7 IGFBP7 PPP3R2 OR4S1 SLC9A4 CAB39 TNFRSF10C FAM9C CA8 NPIPA5 OR2L13 CD63 OR4C6 CNIH2 RNF123 SMIM10L2B OR7A5 FCGR3A SHISA4 FABP4 SPEM2 TLN1 H2BW1 CXCL10 OR2T6 MSRB3 IZUMO1R RPRD1A CSHL1 GLIPR1L2 CSTF2T MTFR1L RANBP6 OR4X1 CLDND2 CLEC4M NFKBIZ SNX9 POU6F1 IER3IP1 OR56A4 GNG5B AZGP1 MCFD2 HCLS1 THSD7B HBM OXCT2 DDX42 MS4A8 MAGEA1 AKR1B10 MS4A3 H3-5 NAA11 DUSP21 SLC5A12 OR52K1 MAFK ZNF679 VIT CEP295NL RUNX1T1 IFNL2 GDPD4 NMUR1 PGF CHST11 SEMG1 NPIPB9 KRTAP5-1 SCN9A APCS LCE1C BEX5 IGF2BP3 ARMCX2 CYB561D1 ZNF155 OR2M7 OR52J3 ZNF33B SEC61A2 KCNA6 AKR1E2 OR7G2 SERPINB11 TUBB2B ELK1 ATP1A4 PCDHB14 GRPEL2 CAPN13 AKR1C3 OR2T8 CLDN8 IKBIP FRAT2 ABHD14B PLA2G2A GDPD1 NCAM2 IGSF11 NRIP3 PLAC1 PRXL2C LCE2C UBQLN2 TSPAN8 TPD52L3 MICA CHRNA9 HLA-C MSR1 SLC4A2 ATP1B1 ZNF226 GPAT4 CDH8 PRSS1 SLC38A8 LIPJ FOXP2 S100A6 CLVS1 SERPINA9 SOWAHD HOXD13 CDY2A KRTAP4-1 SLC22A12 CD200R1L OR5M3 FKBP11 OR13C8 NBPF4 SLC22A1 CD1E AGTR2 CASP6 OR6K2 AP3M1 ZDHHC13 MT1A KRTAP12-3 KRT5 B4GALT3 NLGN3 SPATA31D4 GZMB SPINK2 PJVK WIPF2 SLC17A4 OR4N4 S100A7A CCT6A FAM47B REG1B SLC39A5 CA13 YPEL4 ZNF365 RBPMS2 PGGT1B OR10D3 KCNH6 DMRTA1 BHMT BTN1A1 CFHR4 TUBA3C OR10H1 OR10A7 KRTAP5-11 B9D2 PGM5 OR5D16 FBXO27 KRTAP22-1 HES3 ASAP2 DNAJC6 ARMCX1 APH1B OR1D2 KRTAP22-2 ZNF266 GRPR H2BC12 LILRA5 TEDDM1 SEMA3A KRT6A PLAAT3 CYP3A5 SULT1A2 ZNF442 OAZ2 SLC38A4 SLC5A4 NUDT11 SGCZ S100A14 SHROOM1 TLE1 TIPE2 WFDC9 TCAF1 CREG2 IL1RAPL2 FAM81A TRIM39 REEP3 ATP7A NKAIN2 SYS1 SVOP SLC22A24 PRKACG JRKL SLC47A2 RNF144A MFSD2B HNF4G OR6C3 PCBP2 PDCD1LG2 GPAM RPS10 GIMAP7 HLA-DRB5 FABP12 CRISP2 CCS SEC22A TRIM71 TIAL1 PLAAT5 KRTAP19-2 KRTAP17-1 HSF5 CTAG1B FGF16 ATAD3A PPP2R2D ANKRD52 DPEP2 GCSAM DCAF12L1 COL4A5 DPYS OR2H1 H2AC6 THAP10 UCP1 RLN1 JAM3 SAA1 RETNLB SPRR1A CHST6 OR8G1 TRAM1L1 POTEA MS4A7 VCX HBG2 RTL8C TAF1 UGT2B17 SMR3B ALDOA USP26 PCDHB6 EYA4 CCR4 KRT14 SLC20A2 NANOS2 CDH7 GABRB2 CETN1 S1PR4 ZNF440 ROM1 SLC25A34 SLC16A14 NFKBID SLC35B2 TRIM5 IFNA10 ARRB2 PNMA1 TXNDC8 SLAMF1 TSPYL1 SLC7A7 SDC2 LRIT3 PCDHA2 PABPC3 RAD51B BCL10 SLC22A5 CLDN4 ID1 GBP4 MAGED1 PDE10A WFDC10B KRT38 GTF2IRD2B RAB8A GSTT2B FCRL1 PJA2 RRAS2 H2AC11 GNG5 UBE2D2 ETV4 KDM1B GOLT1A OR5T1 CA1
Column: gb-2008-9-8-r132-S3.xls-Sheet1-Paralog_B
Caption: listing the predicted human microRNA target genes used in this work. Additional data file **3**  Additional data file 3The independent pairs with Ks values and group information  Click here for file

Paper: PMC2575522
